Source: Rummagene, which extracts columns of genes from supplementary tables. Genes are given as human symbols even where the study used another organism, and not in the table's order.

Genes (9): ADH1B, ARID1B, CTNNB1, KEAP1, MEN1, NF1, PEX5L, PIK3CA, TP53
Column: CAM4-14-e70814-s001.xlsx-Sheet1-Unnamed_1

Genes (10): ALB, ARID1A, ATM, AXIN1, GALNT11, HNRNPA2B1, IRF2, KRAS, NFE2L2, PTEN
Column: CAM4-14-e70814-s001.xlsx-Sheet1-Unnamed_2

Genes (9): APC, ARID2, CDKN2A, CYP2E1, HNF1A, HNRNPC, INPP4B, MAP2K3, SYBU
Column: CAM4-14-e70814-s001.xlsx-Sheet1-Unnamed_3

Genes (8): ADGRL3, BRD7, CDKN1A, G6PC1, NCALD, NCOR1, RUNX1T1, TSC1
Column: CAM4-14-e70814-s001.xlsx-Sheet1-Unnamed_4

Genes (7): CCND1, FGF19, IDH1, PCDH15, RNF4, SMARCA4, TSC2
Column: CAM4-14-e70814-s001.xlsx-Sheet1-Unnamed_5

Genes (6): CTNND1, FCRL1, IDH2, RPS6KA3, SMARCA2, TCF7L2
Column: CAM4-14-e70814-s001.xlsx-Sheet1-Unnamed_6

Genes (5): HNF4A, IL6ST, PLEKHA5, RB1, SRCAP
Column: CAM4-14-e70814-s001.xlsx-Sheet1-Unnamed_7

Genes (22): APC, ARID1A, ARID1B, ARID2, ATM, AXIN1, CDKN1A, CTNNB1, KEAP1, KMT2B, MEN1, NCOR1, NF1, PIK3CA, PTEN, RB1, RPS6KA3, SMARCA2, SMARCA4, TCF7L2, TP53, TSC2
Column: CAM4-14-e70814-s002.docx-0-Genes

Genes (7): ARID1A, ATM, CTNNB1, NF1, PIK3CA, PTEN, TSC2
Column: CAM4-14-e70814-s005.docx-0-Gene

Paper: PMC11947740
